Source: Rummagene, which extracts columns of genes from supplementary tables. Genes are given as human symbols even where the study used another organism, and not in the table's order.

Genes (7): BLK, BMX, BTK, ITK, JAK3, TEC, TXK
Column: jm5c00017_si_001.pdf-1-protein

Paper: PMC11956015
